Paper: PMC5427901
Source: Rummagene, which extracts columns of genes from supplementary tables. Genes are given as human symbols even where the study used another organism, and not in the table's order.

Column: 41598_2017_Article_156.nxml--Maturation_medium
Caption: masses were transferred to DCR medium supplemented with various concentrations of ABA and PEG, **3**  Effect of ABA and PEG on somatic embryo maturationME0ME1ME2ME3ME4ME5ME6ME7ME8
Genes (5): FAT1, ME1, ME2, ME3, PCDHGB7
